Source: Rummagene, which extracts columns of genes from supplementary tables. Genes are given as human symbols even where the study used another organism, and not in the table's order.

Genes (2385): AACS, AARS1, AASS, AATF, ABCB7, ABCC1, ABCC4, ABCC5, ABCC6, ABCD3, ABCE1, ABHD10, ABHD17B, ABHD18, ABHD2, ABHD3, ABRAXAS1, ACACA, ACADM, ACAT1, ACBD6, ACLY, ACOT8, ACOXL, ACSF3, ACSL5, ACSM1, ACTB, ACTG1, ACTN4, ACTR2, ACTR3B, ACTR3C, ACYP2, ADAM17, ADAM9, ADAMTSL5, ADARB1, ADAT1, ADCY7, ADGRA3, ADPGK, ADSL, ADSS2, AFAP1, AFF4, AFG1L, AFG2B, AFG3L2, AFMID, AFTPH, AGAP1, AGFG1, AGGF1, AGO3, AGO4, AGPAT5, AGPS, AGTPBP1, AHCYL2, AHI1, AHNAK2, AHR, AHSA1, AK6, AKAP10, AKAP13, AKAP7, AKAP9, AKNAD1, AKR1A1, AKR1E2, AKR7A2, ALAS1, ALDH2, ALDH5A1, ALG13, ALG6, ALG8, ALKBH1, AMFR, AMMECR1L, AMN1, ANAPC7, ANKIB1, ANKLE2, ANKRD11, ANKRD13C, ANKRD26, ANKRD27, ANKRD28, ANKRD42, ANKRD7, ANKS4B, ANP32B, ANP32E, ANXA3, ANXA4, AP1G1, AP1M2, AP2A2, AP3B1, AP3D1, AP4E1, AP4M1, AP5M1, APBB2, APC2, API5, APLF, APOLD1, APOOL, APPBP2, AQR, ARAP1, ARB2A, ARCN1, ARF1, ARF3, ARF4, ARFGAP2, ARFGEF2, ARFGEF3, ARHGAP10, ARHGAP12, ARHGAP21, ARHGAP26, ARHGAP28, ARHGAP29, ARHGAP32, ARHGAP44, ARHGAP5, ARHGEF11, ARHGEF12, ARID1A, ARID1B, ARID4A, ARIH1, ARIH2, ARL13B, ARL15, ARL3, ARL5A, ARL6IP1, ARL8B, ARMC8, ARMH3, ARPC1B, ARPC2, ASAP1, ASAP2, ASCC3, ASH1L, ASPH, ASPM, ASXL1, ASXL2, ATAD2, ATAD2B, ATAD5, ATF1, ATF2, ATF6, ATG12, ATG4C, ATG5, ATG7, ATM, ATP11B, ATP13A1, ATP2C2, ATP5F1C, ATP5PB, ATP6V0A1, ATP6V1D, ATP6V1F, ATP7A, ATP8B1, ATP9A, ATP9B, ATPAF2, ATR, ATRN, ATRX, ATXN1, ATXN10, ATXN2, ATXN3, ATXN7, AURKA, AXIN1, AZIN1, B4GALNT3, BAALC, BABAM1, BACH1, BAIAP2, BAIAP2L1, BANP, BARD1, BAZ1A, BAZ1B, BBS4, BBS9, BBX, BCAP31, BCAS3, BCL2L13, BCL7A, BCORL1, BCR, BDP1, BIRC2, BIRC6, BLOC1S3, BLTP1, BLTP3A, BLTP3B, BLVRB, BMAL2, BMPR2, BNIP2, BPTF, BRAP, BRCA1, BRD7, BRF2, BRIP1, BROX, BRWD1, BSPRY, BTAF1, BTBD1, BTBD10, BTBD7, BTNL9, BTRC, BUB1B, BUD13, BUD23, BUD31, BZW2, C17orf67, C19orf44, C1QL1, C1orf116, C1orf21, C2CD3, C2orf42, C2orf81, C3orf38, C6orf136, C6orf163, C6orf62, C8orf33, CAAP1, CAB39L, CABYR, CACNA1D, CACUL1, CAD, CADM1, CALM2, CAMK2D, CAMKMT, CAMSAP1, CAND1, CANX, CAP2, CAPN7, CAPRIN2, CAPZA1, CAPZA2, CARF, CARHSP1, CARM1, CARMIL1, CARNMT1, CASC3, CASK, CASP2, CASP8AP2, CBL, CBLC, CC2D1A, CCAR1, CCDC125, CCDC126, CCDC127, CCDC13, CCDC134, CCDC14, CCDC146, CCDC18, CCDC47, CCDC66, CCDC7, CCDC9, CCDC90B, CCDC91, CCNB1, CCNC, CCND1, CCNE2, CCNF, CCNI, CCNYL1, CCSER2, CCT2, CCT4, CCT5, CCT7, CCZ1B, CD163L1, CD164, CD2AP, CD44, CD55, CDADC1, CDC123, CDC14A, CDC16, CDC25A, CDC27, CDC42, CDC42BPA, CDC42BPB, CDC42BPG, CDC42SE2, CDC5L, CDC73, CDCA2, CDCA7, CDH1, CDH17, CDH8, CDK12, CDK13, CDK17, CDK2, CDK5RAP1, CDK8, CDKAL1, CDR2, CDS1, CDYL2, CEACAM19, CEBPZ, CELF1, CEMIP2, CENPB, CENPK, CENPP, CENPU, CEP120, CEP128, CEP135, CEP152, CEP162, CEP170, CEP192, CEP20, CEP295, CEP350, CEP43, CEP57, CEP70, CEP72, CEP78, CEP85, CEP89, CEP95, CFAP298, CFAP70, CGN, CHAF1A, CHAF1B, CHD1, CHD2, CHD9, CHEK2, CHMP2B, CHMP4A, CHMP5, CHRNA3, CHST11, CHSY1, CIAO3, CIBAR1, CIPC, CIRSR, CIT, CKAP5, CLASP1, CLASP2, CLCC1, CLCN6, CLDN1, CLDN4, CLINT1, CLIP1, CLIP2, CLNK, CLNS1A, CLPX, CLTC, CMC1, CMTM3, CMTM6, CMTM7, CNDP2, CNIH4, CNN2, CNOT1, CNOT10, CNOT11, CNOT6, CNTLN, CNTROB, COA1, COG7, COL5A1, COLGALT1, COMMD1, COP1, COPG1, COPS2, COPS4, COQ10B, COQ3, COX5A, CPLANE1, CPO, CPSF2, CRAMP1, CRCP, CREB1, CREB3L2, CREBBP, CREBL2, CREBRF, CRIM1, CRISPLD2, CRKL, CRLF3, CROT, CRPPA, CRY1, CRYBG2, CRYBG3, CSDE1, CSE1L, CSNK1G3, CSNK2B, CSTF3, CTBP1, CTCF, CTDP1, CTNNA1, CTNNBL1, CTPS1, CTSD, CTSV, CTTN, CTTNBP2NL, CUEDC1, CUL5, CUL7, CWF19L1, CXCL5, CYP26B1, CYTIP, DAGLB, DARS1, DBP, DCAF1, DCAF13, DCAF17, DCAF4, DCAF6, DCBLD2, DCLK2, DCLRE1C, DCP2, DCTD, DCUN1D1, DCUN1D2, DCUN1D4, DDHD1, DDI2, DDX17, DDX3Y, DDX42, DDX46, DDX49, DEAF1, DEK, DENND1A, DENND1B, DENND3, DENND4A, DENND4B, DENND4C, DEPDC1B, DERA, DERL1, DFFA, DGCR8, DGKD, DGKE, DHDDS, DHTKD1, DHX16, DHX33, DHX34, DHX35, DHX37, DHX57, DHX8, DHX9, DIAPH1, DIAPH3, DIP2B, DIP2C, DIPK2A, DLAT, DLEU7, DLG5, DLGAP5, DMXL1, DNAAF10, DNAH14, DNAH3, DNAI4, DNAJA1, DNAJA3, DNAJB12, DNAJC1, DNAJC2, DNAJC3, DNAJC5, DNAJC8, DNASE1, DNM2, DNMT1, DNPEP, DNPH1, DNTTIP2, DOCK1, DOCK4, DOCK5, DOCK7, DOCK8, DOP1B, DPH7, DPM2, DPY19L1, DPY19L4, DROSHA, DSTN, DTL, DTWD2, DUSP16, DUSP5, DYM, DYNC1H1, DYNC1LI1, DYNC1LI2, DYNC2H1, DYNC2I1, DYNLL2, DYRK1A, EARS2, ECD, ECPAS, ECT2, EDC3, EDEM2, EDEM3, EDRF1, EEA1, EED, EEF1AKMT1, EEF1AKMT2, EEF2, EEF2K, EEFSEC, EFNA5, EFNB2, EFR3A, EGFR, EGLN1, EHF, EHMT1, EI24, EIF2AK1, EIF2AK2, EIF2D, EIF2S1, EIF2S3, EIF3A, EIF3B, EIF3D, EIF3E, EIF3H, EIF3J, EIF3L, EIF3M, EIF4A3, EIF4B, EIF4E2, EIF4EBP2, EIF4ENIF1, EIF4G2, EIF4G3, EIF5B, ELAC2, ELK4, ELMOD3, ELOVL1, ELP2, ELP3, ELP6, EMC10, EMC2, EML4, EML5, EML6, EMP2, EMSY, ENAH, ENC1, ENDOD1, ENOPH1, ENSA, EP300, EP400, EPB41, EPB41L1, EPB41L2, EPB41L5, EPCAM, EPHA7, EPHB3, EPHB4, EPHX2, EPS8, ERBIN, ERC1, ERCC6L2, ERI1, ERRFI1, ESCO1, ESF1, ESRP1, ESYT2, ETFA, ETHE1, ETNK1, ETNPPL, EVI5, EXO1, EXOC1, EXOC5, EXOC6B, EXOC7, EXOSC1, EXOSC10, EZH2, F11R, F8A1, FAF1, FAF2, FAM114A2, FAM120A, FAM120B, FAM135A, FAM13A, FAM13B, FAM169A, FAM171B, FAM193A, FAM20B, FAM53B, FAM8A1, FAM91A1, FANCA, FANCB, FANCC, FANCI, FANCL, FARP2, FARSA, FASN, FASTKD1, FASTKD2, FAT1, FAU, FBRSL1, FBXL17, FBXO28, FBXO41, FBXO42, FBXO45, FBXO7, FBXW11, FBXW4, FBXW7, FBXW8, FCHO2, FCHSD2, FCSK, FEM1C, FEZ2, FGD4, FGD6, FHIP1A, FIP1L1, FKBP3, FKBP5, FKBP8, FKBP9, FLNA, FLNB, FLVCR1, FMN1, FMNL2, FN1, FNIP1, FNTA, FOCAD, FOSL1, FOXA1, FOXI2, FOXK2, FOXN2, FOXO1, FOXRED1, FRAS1, FRS2, FRYL, FRZB, FTL, FTO, FUNDC1, FUT8, FXR1, G2E3, G3BP1, G3BP2, GAB2, GABPA, GALM, GALNT2, GALNT3, GALNT7, GAN, GANAB, GATAD2B, GBE1, GBF1, GCC1, GCLM, GCN1, GDI2, GEMIN5, GFM2, GFPT1, GGA1, GGNBP2, GGT7, GID8, GINM1, GINS1, GLB1, GLCCI1, GLG1, GLIS2, GLIS3, GLRX3, GLUD2, GLYR1, GMCL1, GMIP, GMPS, GNA11, GNAL, GNAQ, GNB1, GNB2, GNL1, GNL2, GNL3, GNL3L, GOLGA1, GOLGA3, GOLGA5, GOLGB1, GOLIM4, GOLM1, GOLM2, GOLPH3, GOSR1, GOT2, GPALPP1, GPATCH1, GPATCH8, GPBP1L1, GPR107, GPR137B, GPR143, GPR180, GPSM2, GRAMD2B, GRHL2, GRHPR, GRK3, GRK5, GSK3B, GSN, GSPT1, GSTM3, GTF2E1, GTF2H1, GTF3A, GTF3C5, GTPBP1, GTPBP4, GUSB, GXYLT1, GYG1, GZMB, H3C12, HABP4, HACD3, HACE1, HADH, HAGH, HAPSTR1, HAT1, HAUS6, HAUS8, HBS1L, HDAC8, HDGFL3, HEATR5A, HEATR5B, HECTD1, HECTD4, HELLS, HERC1, HERC2, HERC4, HERPUD2, HFM1, HIBADH, HIBCH, HIF1A, HINT1, HIPK3, HIRA, HIVEP2, HMG20A, HMGA1, HMGB2, HMGCL, HMGCS1, HMGXB3, HNRNPC, HNRNPU, HOMER1, HOOK1, HOOK3, HOXA13, HP1BP3, HPRT1, HPS4, HPS5, HRNR, HROB, HS2ST1, HSBP1, HSDL2, HSP90AA1, HSPA4, HSPA4L, HSPA8, HSPA9, HSPBAP1, HSPG2, HTT, HUWE1, HYCC2, HYKK, IARS1, IBTK, ICE2, ICMT, IDE, IFI30, IFNGR2, IFT172, IFT38, IFT52, IFT54, IFT88, IKBKB, IL20RA, ILK, ILKAP, ILRUN, IMMP2L, IMMT, INF2, ING5, INO80, INPP4A, INPP5F, INTS10, INTS2, INTS3, INTS8, INTU, INVS, IP6K2, IPMK, IPO7, IPO9, IQGAP1, IRAK1BP1, IRF2, IRS1, ISG20L2, ISOC1, ITCH, ITFG2, ITGA11, ITGA3, ITGA6, ITGAE, ITGB4, ITGB5, ITPKC, ITPR2, ITPRID2, JAG1, JAK2, JMY, JOSD1, JUNB, KANSL1, KANSL1L, KANSL2, KAT6A, KAT6B, KATNA1, KATNAL2, KCMF1, KCTD3, KDELR2, KDM1A, KDM1B, KDM4B, KDM5A, KDM8, KDSR, KHDRBS3, KIAA0319L, KIAA1217, KIAA1549, KIAA1958, KIF11, KIF14, KIF15, KIF18A, KIF1B, KIF1C, KIF20B, KIF23, KIF24, KIF26A, KIF26B, KIF2B, KIF4A, KIF5B, KIN, KISS1, KLC1, KLHDC1, KLHDC10, KLHDC4, KLHL15, KLHL24, KLHL8, KLRC1, KMT2A, KMT2C, KMT2D, KMT2E, KMT5B, KNL1, KNOP1, KNTC1, KPNA3, KPNA5, KPNA6, KRABD5, KRR1, KRT34, KRT8, KTN1, KXD1, L2HGDH, LAMA3, LAMA5, LAMC1, LAMP1, LARP1B, LARP4, LARP4B, LATS2, LDAF1, LDLR, LDLRAD3, LETMD1, LGI3, LHPP, LIG3, LIMCH1, LIMK1, LIN9, LINS1, LIPH, LLGL2, LMBR1, LMBR1L, LMBRD1, LMNB1, LMNB2, LMO7, LMTK2, LNPK, LPAR1, LPCAT2, LPGAT1, LPP, LRATD1, LRBA, LRCH3, LRIG2, LRMDA, LRP11, LRP5, LRP8, LRPPRC, LRRC40, LRRFIP2, LRRN1, LRWD1, LSM14A, LSM4, LSR, LUC7L3, LYAR, LYN, LYPLA1, LYPLAL1, LZIC, M6PR, MACC1, MACF1, MACROD1, MAD1L1, MAEA, MAGI3, MALT1, MAN1A1, MAN1A2, MAN2A1, MAN2B1, MANBA, MAP1LC3B, MAP1S, MAP2K1, MAP3K1, MAP3K2, MAP3K3, MAP3K4, MAP3K5, MAP4K3, MAPK9, MAPKAP1, MAPKAPK5, MAPRE1, MARK2, MARK3, MARK4, MASTL, MB21D2, MBD2, MBNL1, MBOAT1, MBOAT2, MBP, MBTD1, MBTPS1, MBTPS2, MCAT, MCCC1, MCCC2, MCF2L2, MCM10, MCM3, MCM3AP, MCM4, MCM8, MCM9, MCMBP, MCTP2, MCUR1, MDM2, MDN1, ME1, ME2, MED1, MED12, MED13, MED13L, MED22, MED24, MED27, MED4, MED6, MEGF8, MELK, MEMO1, METAP1, METAP2, METTL13, METTL21A, METTL25, METTL3, METTL6, MEX3C, MFGE8, MFN2, MFSD12, MFSD2A, MGA, MGAT5, MIA2, MIA3, MIB1, MICALL1, MICU2, MID2, MIER1, MIGA1, MINDY2, MINDY3, MIOS, MIS18BP1, MITD1, MKRN2, MLH1, MLH3, MLKL, MLLT1, MLLT3, MLXIPL, MMD, MNAT1, MND1, MOB1B, MOB3A, MOCOS, MON2, MORC3, MORF4L2, MOSPD1, MPHOSPH8, MPND, MPRIP, MPZL1, MRE11, MRM3, MRPL22, MRPL42, MRPS28, MRPS6, MRRF, MRS2, MSH3, MSH6, MTA3, MTCL1, MTF2, MTFMT, MTHFD1L, MTHFD2L, MTMR1, MTMR12, MTMR8, MTO1, MTOR, MTPAP, MTR, MTRF1, MTSS1, MUC6, MYBL1, MYBL2, MYCBP2, MYH10, MYH9, MYO10, MYO18A, MYO5A, MYO5B, MYO7A, MYO9A, MYO9B, MYOF, MYORG, N4BP1, N4BP2L2, NAA15, NAA25, NAA35, NAB1, NABP2, NACC1, NAE1, NAGLU, NANS, NAP1L1, NAP1L4, NARS2, NASP, NBAS, NCAPD2, NCAPD3, NCAPG, NCAPG2, NCEH1, NCKAP1, NCKIPSD, NCOA1, NCOA3, NCOA6, NCOR2, NDC1, NDC80, NDFIP1, NDRG3, NDUFA10, NDUFA8, NDUFAF7, NDUFB11, NDUFB4, NDUFV2, NEBL, NECAP1, NECAP2, NEDD1, NEIL3, NEK1, NEK10, NEK4, NEK9, NEMF, NF2, NFATC2IP, NFATC3, NFE2L2, NFIB, NFKBIA, NFRKB, NFU1, NFXL1, NFYB, NHS, NIPBL, NIPSNAP2, NKAP, NLN, NMD3, NME6, NMRAL1, NOB1, NOC3L, NOL12, NOL9, NOLC1, NOP14, NOP58, NOPCHAP1, NOTCH2, NOTCH3, NPAT, NPEPPS, NPHP4, NPLOC4, NPM1, NPRL3, NR1D2, NRAS, NRF1, NRP1, NSA2, NSD3, NSMAF, NSMF, NSUN2, NSUN6, NT5C2, NT5DC3, NTN1, NUBPL, NUDC, NUDT5, NUFIP2, NUP107, NUP133, NUP153, NUP155, NUP160, NUP188, NUP205, NUP214, NUP42, NUP43, NUP50, NUP54, NUP62CL, NUP85, NUP98, NUSAP1, NVL, NXN, NYAP1, OAS3, OAT, OBI1, OFD1, OGA, OGFR, OGG1, OLA1, OMA1, ONECUT3, OPHN1, OPTN, OR6A2, ORC2, ORC3, OSBPL10, OSBPL2, OSBPL5, OSTC, OSTF1, OTUD3, OTUD7B, OTULIN, OXCT1, OXSR1, P4HB, PABPC1, PABPC1L, PAG1, PAK1, PAK1IP1, PAK2, PALB2, PALD1, PAM, PAN3, PANK3, PAPOLA, PAPSS1, PAPSS2, PARD3, PARD3B, PARK7, PARL, PARN, PARP4, PARVA, PATJ, PATL1, PAWR, PBRM1, PBX4, PCCA, PCCB, PCED1B, PCID2, PCM1, PCMT1, PCMTD1, PCNP, PCNT, PCNX1, PCNX2, PCNX4, PCSK6, PDCD11, PDCD4, PDCD6IP, PDCD7, PDE8A, PDGFA, PDHX, PDIA3, PDIA4, PDIA5, PDK1, PDLIM5, PDP1, PDS5A, PDS5B, PDSS1, PDXK, PER2, PEX1, PEX13, PEX6, PEX7, PFDN2, PFKP, PFN1, PGD, PGK1, PGLS, PGM2, PHC3, PHF10, PHF14, PHF20, PHF21A, PHF7, PHGDH, PHIP, PHKA2, PHKB, PHLPP1, PHRF1, PHYKPL, PIBF1, PIF1, PIGK, PIGL, PIK3C2A, PIK3C3, PIK3CB, PILRA, PIMREG, PIN1, PIP4K2B, PIP5KL1, PIRT, PKD2, PKM, PKN2, PKNOX1, PKP3, PKP4, PLCD3, PLCE1, PLD1, PLEKHA4, PLEKHA7, PLEKHM2, PLEKHM3, PLIN3, PLOD2, PLPBP, PMPCB, PMS1, PNN, PNO1, PNPT1, PNRC1, POF1B, POFUT3, POLA1, POLA2, POLB, POLD1, POLDIP3, POLI, POLK, POLN, POLQ, POLR1A, POLR2A, POLR2B, POLR2D, POLR3A, POLR3E, POLR3K, PPA1, PPA2, PPARG, PPFIA1, PPFIBP2, PPIA, PPIB, PPIH, PPL, PPM1B, PPM1D, PPP1CB, PPP1R12A, PPP1R13B, PPP1R21, PPP1R9A, PPP2CA, PPP2CB, PPP2R1B, PPP2R2D, PPP3CA, PPP3CB, PPP3R1, PPP4R1, PPP6C, PPP6R2, PPP6R3, PPTC7, PRAC1, PRCP, PRDM2, PRDM5, PRELID2, PRIM1, PRIM2, PRKAA1, PRKACA, PRKCE, PRKCI, PRKCSH, PRKD3, PRKDC, PRMT3, PRMT5, PRMT7, PRMT9, PRPF40A, PRPF8, PRPSAP2, PRR11, PRR12, PRR14L, PRRC2B, PRRC2C, PRRG1, PSAT1, PSEN1, PSMA4, PSMA7, PSMB1, PSMC3, PSMD1, PSMD3, PSMD5, PSME3, PSME3IP1, PSME4, PTCD3, PTDSS1, PTEN, PTGES2, PTK2, PTK7, PTMA, PTP4A2, PTPN13, PTPN14, PTPN4, PTPRF, PTPRG, PTPRJ, PTPRK, PTPRU, PTTG1IP, PUM1, PUM2, PUS7, PYROXD2, QSOX2, QTGAL, R3HDM2, RAB11FIP1, RAB11FIP2, RAB11FIP5, RAB18, RAB21, RAB23, RAB2A, RAB3D, RAB3GAP1, RAB3GAP2, RAB3IP, RAB7A, RABEP1, RABGAP1, RABGAP1L, RABGGTA, RABGGTB, RACGAP1, RAD18, RAD23B, RAD51, RAD54L2, RAI14, RALB, RALBP1, RALGAPB, RALY, RANBP17, RANBP2, RANBP9, RANGAP1, RAPGEF2, RAPGEF5, RAPGEF6, RARS1, RASA1, RASA2, RASAL2, RASGRF2, RBBP7, RBBP8, RBM10, RBM23, RBM26, RBM27, RBM28, RBM33, RBM39, RBM41, RBM47, RBM5, RBM6, RBX1, RC3H1, RCL1, REC114, RECQL4, RELB, RELL1, REPS1, RERE, REV1, REV3L, RFC2, RFWD3, RFXANK, RGL1, RGL3, RHBDD1, RHEB, RHOA, RHOBTB1, RHOBTB3, RHOT1, RHPN2, RIC1, RIC8B, RICTOR, RILPL1, RIMS3, RIN3, RIOK1, RLF, RMDN1, RMDN3, RMND1, RNASEH2A, RNASEH2B, RNF10, RNF11, RNF123, RNF13, RNF138, RNF149, RNF19B, RNF213, RNF216, RNF24, RNF34, RNF4, RNF43, RNFT2, RNGTT, RO60, ROCK1, ROCK2, RPA1, RPAP2, RPE, RPL27A, RPL37A, RPLP1, RPN2, RPRD1A, RPRD1B, RPRD2, RPS15A, RPS20, RPS27A, RPS5, RPS6, RPS6KA2, RPS6KA3, RPS6KC1, RRBP1, RRM2, RRP1B, RRP36, RSBN1L, RSF1, RSL1D1, RSRC1, RSRC2, RTCB, RTF1, RTN4, RTN4IP1, RUBCN, RUFY1, RUFY3, RYK, S100PBP, SACM1L, SAFB, SAFB2, SAMD3, SAMD4A, SAMD8, SAP130, SAPCD2, SAV1, SBDS, SBF2, SBNO1, SCAF4, SCAF8, SCAMP1, SCAP, SCAPER, SCARB1, SCCPDH, SCD, SCFD1, SCLT1, SCYL2, SDCCAG8, SDF4, SDHAF2, SDHB, SEC11A, SEC22A, SEC23A, SEC24A, SEC24B, SEC61A1, SEC63, SECISBP2, SEH1L, SEL1L, SEL1L3, SELENOI, SEMA3A, SEMA3D, SEMA4B, SEMA5A, SENP2, SENP6, SERHL2, SERPINB6, SERPINH1, SETD1B, SETD2, SETD5, SETDB1, SETDB2, SETMAR, SETSIP, SETX, SF3B1, SF3B3, SFI1, SFMBT1, SFPQ, SFSWAP, SFT2D2, SFXN5, SGMS1, SGO2, SGPL1, SH3BGRL2, SH3BP5L, SH3GL2, SH3RF3, SHB, SHKBP1, SHQ1, SHROOM3, SHTN1, SIL1, SIPA1L2, SIRT1, SIRT5, SKA3, SKAP2, SKIL, SKOR1, SKP1, SLC12A2, SLC15A4, SLC17A5, SLC25A1, SLC25A12, SLC25A13, SLC25A16, SLC25A24, SLC25A27, SLC25A32, SLC25A33, SLC30A9, SLC33A1, SLC36A1, SLC37A3, SLC38A12, SLC38A6, SLC38A9, SLC39A11, SLC39A9, SLC3A2, SLC41A2, SLC45A4, SLC51A, SLC60A2, SLC71A1, SLC71A2, SLC7A6, SLC8B1, SLC9A7, SLC9D1, SLCO4A1, SLF1, SLK, SLMAP, SLX4IP, SMAD2, SMAD4, SMAD5, SMARCA5, SMARCC1, SMARCC2, SMARCD1, SMC1A, SMC2, SMC3, SMC6, SMCHD1, SMCR8, SMG1, SMG6, SMG7, SMG9, SMIM30, SMURF1, SMURF2, SMYD3, SNAP47, SND1, SNN, SNRK, SNRPD1, SNTB2, SNX1, SNX11, SNX13, SNX14, SNX25, SNX27, SNX5, SNX6, SNX9, SOCS7, SORCS2, SOS1, SOWAHB, SOX13, SOX8, SP140L, SP3, SPAG9, SPAST, SPATA7, SPC24, SPG7, SPIDR, SPIN1, SPINT2, SPIRE1, SPOPL, SPPL2A, SPPL3, SPRED2, SPRING1, SPRY1, SPRY3, SPTAN1, SPTLC1, SPTLC2, SRBD1, SRCAP, SREBF2, SRP54, SRPK1, SRPRA, SRRM2, SRSF4, SS18, SSU72, ST8SIA5, STAG1, STARD10, STAT5B, STAT6, STAU1, STIP1, STK17A, STK35, STK38, STK39, STK4, STK40, STOML2, STRN3, STT3B, STX17, STX18, STX6, STXBP4, STXBP6, STYXL1, SUCO, SUMF1, SUN1, SUPT16H, SV2C, SWAP70, SYDE2, SYMPK, SYNCRIP, SYNRG, TAB3, TACC1, TADA1, TADA2A, TAF15, TAF2, TAF9B, TANC1, TANGO6, TAOK1, TAOK3, TARBP1, TARDBP, TASOR, TASOR2, TASP1, TATDN2, TAX1BP1, TBC1D1, TBC1D12, TBC1D14, TBC1D19, TBC1D22B, TBC1D30, TBC1D32, TBC1D9B, TBCD, TBCE, TBCEL, TBL1XR1, TBXAS1, TCEA1, TCEANC, TCF12, TCF25, TCF7L2, TCP1, TDRD3, TEAD1, TEFM, TENT2, TENT4A, TENT4B, TERF2, TET1, TET3, TFAP4, TFCP2, TFDP2, TFRC, TGFBR1, TGFBR2, TGS1, THADA, THAP4, THBS2, THEM4, THOC2, THSD1, THUMPD2, TIA1, TIAL1, TICRR, TIMM10B, TIMM17A, TIMMDC1, TJP1, TLE4, TLN1, TM2D1, TM7SF3, TM9SF2, TM9SF3, TM9SF4, TMBIM6, TMCC1, TMED2, TMEM106B, TMEM106C, TMEM109, TMEM116, TMEM117, TMEM120B, TMEM138, TMEM144, TMEM165, TMEM181, TMEM201, TMEM245, TMEM266, TMEM41B, TMEM50A, TMEM59, TMEM62, TMEM67, TMPO, TMSB10, TMTC2, TMTC3, TMTC4, TMX1, TNFAIP8, TNFRSF10B, TNFRSF21, TNIK, TNKS, TNKS2, TNPO1, TNPO3, TNRC6C, TNS3, TOM1L1, TOM1L2, TOP1, TOP2A, TOP3A, TOP6BL, TOPBP1, TP73, TPST1, TPT1, TPTE, TRA2A, TRA2B, TRABD2A, TRAF2, TRAF3, TRAF7, TRAK2, TRAM1, TRAPPC10, TRAPPC11, TRAPPC8, TRAPPC9, TRIM14, TRIM24, TRIM28, TRIM33, TRIM35, TRIM36, TRIM67, TRIO, TRIOBP, TRIP10, TRIP11, TRIT1, TRMT11, TRMT2B, TRMU, TRNAU1AP, TRPC1, TRPM7, TRPV3, TRUB1, TSC2, TSEN2, TSG101, TSLIG1, TSN, TSNARE1, TSPAN14, TTBK2, TTC13, TTC17, TTC19, TTC33, TTC7B, TTC8, TTF1, TTL, TTLL5, TTLL7, TUBA1B, TUBB, TUBB3, TUBGCP3, TULP4, TUT4, TUT7, TVP23C-CDRT4, TWSG1, TXLNA, TXNDC11, TXNL1, TXNL4A, TXNRD3, TYW1B, TYW5, U2AF1, UBA2, UBA52, UBA6, UBAP2, UBE2D2, UBE2G1, UBE2J2, UBE2K, UBE2N, UBE2R2, UBE2V2, UBE3A, UBE3C, UBE4A, UBE4B, UBN2, UBQLN1, UBR1, UBR2, UBR3, UBR4, UBR5, UBXN2A, UBXN4, UBXN7, UCK2, UEVLD, UFSP2, UGCG, UGGT1, UGGT2, UGP2, UHRF2, ULK4, UNC13B, UNC13D, UQCRC2, URI1, USB1, USO1, USP10, USP13, USP14, USP22, USP24, USP25, USP3, USP31, USP32, USP33, USP34, USP36, USP37, USP4, USP42, USP43, USP45, USP47, USP54, USP8, USP9Y, USPL1, UTP14A, UTP18, UTP20, UTP4, UTP6, UTRN, UTY, UVRAG, UXS1, VAMP3, VAPA, VAPB, VASP, VCP, VDAC1, VEZT, VKORC1, VLDLR, VMP1, VPS13B, VPS13C, VPS18, VPS33A, VPS33B, VPS35, VPS35L, VPS36, VPS50, VPS72, VPS8, VRK1, VWCE, WAPL, WARS1, WASHC3, WASHC5, WBP4, WDFY1, WDFY3, WDHD1, WDPCP, WDR27, WDR37, WDR41, WDR43, WDR44, WDR48, WDR62, WDR7, WDR89, WNK1, WRN, WSB1, WWC1, WWC3, WWOX, WWP1, XPNPEP3, XPO1, XPO5, XPOT, XPR1, XRCC3, XRCC5, XRN1, XRN2, XXYLT1, YAP1, YARS1, YEATS2, YIPF4, YLPM1, YME1L1, YWHAH, YWHAZ, YY1, ZBTB11, ZBTB2, ZBTB24, ZBTB35, ZBTB38, ZBTB40, ZBTB44, ZBTB46, ZBTB49, ZBTB7C, ZC3H11A, ZC3H12C, ZC3H14, ZC3H18, ZC3H4, ZC3H6, ZC3H7A, ZC3H7B, ZC3HC1, ZCCHC14, ZCCHC17, ZCCHC2, ZCCHC4, ZCCHC8, ZDHHC17, ZDHHC20, ZDHHC21, ZDHHC4, ZDHHC7, ZFAND6, ZFAT, ZFC3H1, ZFP57, ZFR, ZFX, ZFY, ZFYVE26, ZGRF1, ZKSCAN1, ZKSCAN3, ZMYM4, ZMYND8, ZNF121, ZNF138, ZNF142, ZNF143, ZNF148, ZNF160, ZNF169, ZNF175, ZNF195, ZNF207, ZNF226, ZNF236, ZNF292, ZNF33A, ZNF34, ZNF367, ZNF394, ZNF398, ZNF407, ZNF438, ZNF461, ZNF518B, ZNF544, ZNF562, ZNF567, ZNF587, ZNF608, ZNF609, ZNF639, ZNF644, ZNF652, ZNF674, ZNF680, ZNF704, ZNF710, ZNF714, ZNF74, ZNF766, ZNF776, ZNF800, ZNF81, ZNF823, ZNF827, ZNF83, ZNF91, ZNFX1, ZPR1, ZRANB1, ZSCAN25, ZSCAN32, ZSWIM4, ZSWIM6, ZUP1, ZWILCH, ZZEF1, ZZZ3
Column: srep37982-s2.xls-DLD1_exo_1_txt-gene
Caption: Supplementary Table S3

Genes (824): AATF, ABCC1, ABCC4, ABHD6, ACACB, ACBD6, ACTR10, ACTR2, ADAM17, ADAMTS6, ADCY2, ADPGK, AFG2A, AFG3L2, AFTPH, AGAP1, AGGF1, AGO3, AGTPBP1, AHCTF1, AKAP7, AKAP9, AKT2, ALMS1, AMFR, AMN1, ANK2, ANKIB1, ANKRD11, ANKRD26, ANKRD27, ANKRD30BL, ANKS1A, ANP32B, ANXA9, AP4M1, APBB2, API5, APLF, APLP2, ARAP2, ARF3, ARFGEF1, ARGLU1, ARHGAP10, ARHGAP32, ARHGEF12, ARID4A, ARIH2, ARMCX5-GPRASP2, ASAP1, ASCC3, ASH1L, ASPH, ASXL1, ATAD2, ATF1, ATF7IP, ATP5PO, ATP6V0A1, ATXN10, ATXN2, ATXN7, BABAM1, BABAM2, BANP, BARD1, BAZ1A, BAZ1B, BAZ2B, BBS9, BCAS3, BDP1, BFAR, BIRC6, BKGD, BMPR1B, BMPR2, BNIP2, BRD4, BRIP1, BRWD1, BTAF1, BTBD10, BUB1, BZW2, C1QL1, C2orf42, CACNA1C, CACUL1, CAMSAP1, CANX, CAP2, CAPZA1, CARNMT1, CASK, CCDC134, CCDC18, CCDC47, CCDC88C, CCNB1, CCNF, CCSER2, CCT2, CCT4, CD2AP, CD55, CDC14C, CDC16, CDC42BPA, CDC5L, CDC73, CDH17, CDK13, CDK8, CDYL2, CELF1, CENPH, CEP170, CEP192, CEP43, CEP70, CEP72, CEP95, CFAP44, CHAF1B, CHCHD6, CHD2, CHD7, CIAO3, CIT, CLASP1, CLASP2, CLEC1B, CLIP1, CLNS1A, CLSTN1, CMTM8, CNN3, CNOT10, CNPPD1, COA1, COG2, COL22A1, COL5A1, COLEC10, COX15, COX5A, CPSF2, CRCP, CREBBP, CRIM1, CRKL, CRTC3, CSE1L, CSGALNACT2, CSNK1G1, CSNK1G3, CTCF, CTDSPL2, CTNNA1, CTNNB1, CWH43, CYP2J2, CYP46A1, DAGLB, DBF4, DCLK2, DCTD, DDI2, DDX1, DDX3Y, DDX54, DENND1A, DENND4C, DGKD, DGKE, DHTKD1, DHX15, DHX29, DHX34, DKK2, DLAT, DMWD, DMXL1, DNAI4, DNAJB12, DNAJC1, DNAJC11, DNAJC3, DNM2, DNMT1, DNTTIP2, DOCK1, DOCK5, DOCK7, DPY19L3, DYM, DYNC1H1, DYNC1LI2, DYSF, ECPAS, EED, EFR3A, EIF3B, EIF3I, EIF3M, EIF4G3, ELF2, ELMOD3, ELP2, ELP3, EMC2, ENAH, ENGASE, EP300, EPB41L2, EPB41L5, EPCAM, EPHB4, ERC1, ERCC6L2, ERCC8, ERI3, ESYT2, ETFA, ETNK1, EVPL, EXOC6B, EXOSC10, EZH2, FABP1, FAM120A, FAM120B, FAM135A, FAM13B, FAM169A, FAM171B, FANCL, FARSA, FASN, FAT1, FBXL17, FBXW11, FBXW4, FBXW7, FCHO2, FCHSD2, FHIP1A, FKBP3, FKBP8, FLOT1, FMN1, FNBP4, FOCAD, FOSL1, FOXA1, FOXI2, FOXK2, FOXRED1, FRAS1, FRYL, FTO, FUNDC1, FUT8, G2E3, GDI2, GFPT1, GIN1, GLB1, GMPS, GNB1, GOLGA1, GOLGB1, GPATCH1, GPIHBP1, GRHL2, GRHPR, GRK3, GSK3B, GSPT1, GSR, GSTT2, GTF2E1, GUSB, H1-2, H2BC5, HECTD4, HECW1, HERC3, HERC4, HIBADH, HIPK3, HIVEP3, HM13, HMGCS1, HNRNPU, HOMER1, HOOK3, HP1BP3, HPS5, HS1BP3, HSDL1, HSDL2, HSF2BP, HSPA4, HTT, HUWE1, IARS1, IBTK, IGFN1, IL33, ILF2, ILKAP, IMMP2L, INO80, INTS12, IPO7, IRAK2, IRX1, ITCH, ITFG2, ITGB4, ITPKC, ITPR2, IWS1, JAG1, JMY, JUP, KANSL1, KAT6A, KCTD20, KDM1A, KDM2A, KIF14, KIF1B, KIF20B, KIF26A, KIF5B, KLHDC4, KLHL31, KLHL8, KMT2C, KMT2E, KMT5B, KRABD5, KTN1, LAD1, LAMA2, LAMP1, LARP4B, LDLR, LETMD1, LHPP, LINS1, LMO7, LNX1, LPAR1, LPGAT1, LRBA, LRPPRC, LRRC27, LRRFIP1, LRRN1, LSM14A, LYPLAL1, LZIC, MAGI3, MAN1A2, MAN1B1, MAN2A1, MAP1S, MAP3K5, MAP4, MAP4K3, MAPK1IP1L, MAPK9, MARK2, MCM3, MDN1, ME1, MED13, MED13L, MED17, MFN1, MFSD2A, MGA, MGAT5, MIA2, MIB1, MIER1, MIER2, MINDY3, MITD1, MKI67, MOB1B, MRE11, MROH1, MRPL2, MRPL30, MRPL47, MRPS35, MRPS6, MRRF, MTM1, MTPN, MTUS1, MTX2, MUC6, MYO10, MYO7A, N4BP2L2, NAB1, NABP2, NACC1, NAGLU, NAP1L4, NAPEPLD, NAV3, NCAPG2, NCOA2, NCOA6, NDC1, NEBL, NEDD1, NEIL3, NEK1, NEK4, NFE2L2, NIPSNAP2, NOL10, NOP58, NPEPPS, NR1D2, NRDE2, NRIP1, NRIP2, NSMCE2, NSUN5, NT5C3B, NT5E, NUFIP2, NUP155, NUP205, NUP210, NUP35, NUP54, NUP88, NUSAP1, OBI1, OR4E2, OSBPL10, OSBPL2, OVOL2, OXR1, PABPC1, PAFAH2, PAK2, PALS1, PAN3, PAPSS1, PARD3, PARD3B, PARL, PARN, PARP12, PATJ, PBRM1, PCCA, PCGF6, PCNT, PCNX1, PCNX2, PCSK6, PDCD10, PDCD11, PDCD4, PDGFA, PDS5A, PELP1, PGD, PGP, PHAX, PHC3, PHIP, PHKB, PHLPP1, PHOSPHO1, PIKFYVE, PIWIL4, PKM, PLG, PMAIP1, PMS1, PMS2, PNN, PNPLA2, PNRC1, PODXL2, POFUT3, POLD3, POLQ, POLR2A, POMT1, PPA1, PPM1D, PPM1G, PPM1L, PPP1R21, PPP6R2, PRELID2, PRKCI, PRKD3, PRKDC, PRMT3, PROP1, PRPF39, PRR14L, PRRC2B, PSAT1, PSMA7, PSME4, PSMG3, PTEN, PTK2, PTPN9, PTPRK, PTPRN2, PUS7, PZP, QTGAL, RAB18, RAB2A, RAB37, RAB3IP, RAD23B, RAD54L2, RALBP1, RALGPS2, RANBP17, RANBP9, RARRES1, RARS1, RASGEF1B, RASGRF2, RAVER2, RBBP4, RBCK1, RBM23, RBM33, RBM39, RBM6, RBX1, RC3H1, RELL1, RERE, REV1, REV3L, REXO1, RFC4, RFPL4A, RFTN1, RHOBTB3, RHOT1, RICTOR, RMP64, RNASEH2B, RNF13, RNF138, RNF19B, RNF4, ROCK2, RPAP2, RPH3AL, RPN2, RPRD1A, RPS16, RPS5, RPS6KA2, RPS6KA3, RPS6KC1, RRP1B, RSBN1L, RSL1D1, RSRC1, RSRC2, RTN4, RUFY1, RUFY3, RYK, S100PBP, SAFB2, SAMD4A, SANBR, SASH1, SBNO1, SCAF4, SCAP, SCYL2, SDC2, SDCCAG8, SDF4, SDHAF2, SEC16A, SEC23IP, SEL1L3, SELENOI, SEPSECS, SF3B3, SH3RF1, SH3RF3, SHROOM3, SIPA1L3, SIRT1, SIRT5, SKP1, SLC12A2, SLC25A32, SLC2A5, SLC33A1, SLC37A3, SLC39A8, SLC45A4, SLC60A2, SLC7A6, SLC9A7, SLMAP, SLTM, SMAD2, SMARCA5, SMARCC1, SMC3, SMOC2, SMU1, SMYD3, SNAPC3, SND1, SNRK, SNRNP48, SNRPB, SNTB1, SNX13, SNX25, SNX29, SNX5, SNX6, SOCS7, SORCS2, SPATS1, SPICE1, SPIDR, SPRED1, SPRY3, SQLE, SRBD1, SRCAP, ST20-MTHFS, STRN3, STT3B, STX12, STXBP2, STXBP5, SUCLG2, SUCO, SUGT1, SUMF1, SUV39H2, SYDE2, SYMPK, SYNCRIP, TADA2A, TAF1B, TALDO1, TATDN3, TAX1BP1, TBC1D1, TBC1D12, TBC1D19, TBC1D9B, TBCC, TBCEL, TCERG1, TDG, TDRD3, TEAD1, TEAD4, TENM3, TENM4, TENT2, TENT4B, TERB1, TERB2, TERF2, TEX2, TFRC, TGFBR1, THBS2, THNSL2, THSD1, TIA1, TMCC1, TMED2, TMEM165, TMEM245, TMEM38B, TMOD3, TMX1, TNFRSF10B, TNFRSF21, TNIK, TNS3, TNS4, TOP2A, TOP6BL, TOPBP1, TPTE, TRA2B, TRAIP, TRAM1L1, TRAPPC9, TRIT1, TRMT11, TRMT61B, TRNT1, TRPC1, TRPC5, TRPM7, TRUB1, TSN, TSPAN14, TTBK2, TTC13, TUBA1C, TUBGCP3, TXK, TXNDC12, TXNDC16, TYRO3, TYW1, UBA2, UBAP2, UBASH3B, UBE2C, UBE2G1, UBE3B, UBE3C, UBP1, UBQLN1, UBR1, UBR3, UBR5, UBTD2, UBXN2A, UBXN7, UCK2, UGGT2, UGP2, UHRF2, UPF2, USO1, USP12, USP13, USP22, USP25, USP32, USP42, USP54, USP9Y, UTP18, UTRN, VAPA, VAPB, VKORC1, VPS13C, VTI1A, VWA7, WASHC4, WDR7, WDR89, WNK1, WSB1, XPNPEP3, XPO1, XPR1, XRN2, XXYLT1, YEATS2, YLPM1, YWHAQ, ZBTB44, ZC3H11A, ZC3H12C, ZC3H13, ZC3H14, ZC3H18, ZC3H6, ZC3HAV1L, ZCCHC14, ZCCHC17, ZFAND1, ZFAND6, ZFP57, ZFX, ZFY, ZKSCAN1, ZKSCAN7, ZMYM4, ZMYM5, ZNF236, ZNF394, ZNF507, ZNF514, ZNF526, ZNF562, ZNF577, ZNF608, ZNF609, ZNF644, ZNF680, ZNF766, ZNF91, ZRANB1, ZSCAN25, ZZEF1
Column: srep37982-s2.xls-DLD1_exo_2_txt-gene
Caption: Supplementary Table S3

Paper: PMC5125100 (part 3 of 4)
